Source: Rummagene, which extracts columns of genes from supplementary tables. Genes are given as human symbols even where the study used another organism, and not in the table's order.

Genes (6): AQP3, FLG, GAPDH, MT-CO2, SOD1, TERT
Column: ITDE_A_2470614_SM7937.docx-0-Genes

Paper: PMC12135697
